Paper: PMC3349532
Gene lists read by software from the paper's tables and supplementary files (Rummagene). Names were converted to human gene symbols, whatever the organism studied; row order is not kept.

Column: 1749-799X-7-10.nxml--Gene_symbol
Caption: to normalize samples. Real-time RT PCR using i-Cycler PCR System (BioRad) was performed with **1**  Oligonucleotides used for gene expression analysisGAPDHAGC1COMPLINKCOL2A1COL9A1MMP1MMP2MMP13TIMP1TIMP2
Genes (9): MMP2 GAPDH TIMP2 MMP13 COL2A1 TIMP1 COL9A1 MMP1 COMP
